Gene lists read by software from the paper's tables and supplementary files (Rummagene). Names were converted to human gene symbols, whatever the organism studied; row order is not kept.

Genes (17): NR2F1 TWIST1 ZNF154 SKOR2 EVX1 HOXB3 NAV2 TBX1 ZIC1 TBX20 RNF32 FOXG1 HOXB1 PITX1 ZNF454 CACNA1C NEFM
Column: v1.xml-Table_2-Nearest_protein_coding_gene

Paper: PMC13660466
